Paper: PMC5786503
Gene lists read by software from the paper's tables and supplementary files (Rummagene). Names were converted to human gene symbols, whatever the organism studied; row order is not kept.

Column: mmc7.xlsx-Late_vs_early_DEGs-Unnamed_1
Caption: with early versus late mid-gestation and characterized by 63 DEGs (Figures 7A and 7B; **Table S7**)  Table S7. Early and Late Gene Expression, Core Mouse Microglial Gene Expression Signature, Common Human and Mouse Signature, the Five Clusters Gene Lists, and Sensome Gene Expression in Prenatal Human Microglia, Related to Figure 7
Genes (47): KRTAP4-4 BMP2K SMG8 ATG7 FTL HSPA1L CSF1 MYC CNTFR VAMP2 H2AX FNBP1 IER5L H2BC5 RPS15A CRYAB DYM PLK3 ID3 FZD2 HIF1A DYNLT1 IER5 KCNA5 MEX3B TMEM91 FTH1 CEP295 DNTTIP2 TREM1 LGALS3 TAMALIN TENT5A RASD1 HERPUD1 STXBP6 ID4 INKA2 APOC1 ATP5IF1 RELT LRRC39 SRGN SPRY1 SLC11A1 BICD1 FCN1

Column: mmc7.xlsx-Core_mouse_signature-Unnamed_2
Genes (527): NECTIN2 PCSK4 B4GALT4 CD34 ETV1 ACCS KCNK13 CIART LTC4S LYSMD4 MRGPRG TLR2 PPP1R3D ARHGAP27 APBB2 HFE CTSF CHST14 KCP POFUT3 PLD1 GPR157 CDS1 GPR84 P2RY12 CTF1 DAGLB SGSM3 KCTD21 MID1 CEBPB DLG3 P4HA1 TMED1 RGS10 RFFL FBXO36 FCGR2A PLCB3 P2RY6 TFE3 CD9 DNASE2 MFNG CD151 PER1 PALD1 GDF9 RIC3 WTIP ST6GALNAC4 H1-2 ABCB4 NUDT18 CRYL1 PPCDC PAQR7 ZNF710 RASGRP3 TIMP2 MYO1B TAGAP PDGFB TRAPPC14 JUN CTTNBP2NL SCAMP5 PLA2G15 SCAMP1 GUSB OLFML3 CX3CR1 CAMK2N2 MIEF2 VPS18 RAPSN ITPKC ZFHX3 PPP1R15A MYADML2 ZFP69 PRUNE2 LAMTOR1 CMTM8 BBS7 GTF2H2 CYP4F3 LZTS3 TMEM17 ZFP2 ZNF449 ADRB2 SCOC RPUSD3 TP53I13 MIER2 G6PC3 NR2F6 RIN2 ZNF787 PTGS1 KBTBD7 RUSC2 RAB34 CD83 BBC3 ALDH1L2 COPRS SLAMF9 KLC4 RAPGEF5 RAB11FIP5 USP2 TK2 DUSP7 ZFP30 LEFTY1 VASH1 ABCB6 CCL2 IL10RA IGDCC3 MAF LPCAT3 HPGD RENBP ARRDC2 PMP22 CYFIP1 LRP1 PNMA2 DNAJB2 TREML1 RAB3IL1 SLC41A3 PWWP2B IQSEC2 B3GALNT1 EPN2 LRP5 BOLA1 ADAP2 SLC16A6 SELENOP DPP7 ABHD12 SLC15A3 SLC25A42 P2RY13 TEF LRRC46 ZFP90 SMOX TICAM1 MS4A6A CTSS HIC2 BLNK ZNF385A ZFP37 PRR18 PECR CABLES1 RILP TNF SHROOM1 JUNB FCGR1A INKA1 RNLS GAS6 C17orf100 RILPL1 SPINT1 CIB2 ANXA3 ACP2 RUBCNL CRYBB1 ASPNAT PLOD3 ERP29 TSPAN4 C1QB SLC1A3 SRPK3 CTSD POMT2 XKR8 ZCCHC14 NUAK1 TRIM8 ANKS1B ULK2 FKBPL CTNNAL1 ST3GAL5 NCKAP5L SLC36A1 TREM2 ARSB SDHAF3 CHST7 MRAS ZNF394 SLC46A1 CLEC5A PPP1R3B SLC11A1 LYZL4 PTAFR TCN2 OPHN1 GET1 FGD2 POMGNT1 GGCX DTX4 RETSAT SEC14L1 ATF3 MERTK MAGI1 SGK1 PHYHD1 CLCN7 RHOB SORT1 ABI3 PLCD1 ITGA6 GOLM1 TF CCDC93 SLC2A8 TPBGL MTCL2 PROS1 SH2B2 RHOBTB1 SPECC1 PNP ZNF354A LTBR DUSP6 TGFBR1 MED22 NACC2 CD68 VSIR FAM135A ACVR2B CD14 MYCBPAP PLOD1 SPIRE1 CCL4 MRPL17 MGAT4A COMT SNRNP35 NOL4L SLC33A2 CSF1R BMPR1A EXTL3 TLN2 TMEM141 OLFML2B FSCN1 FADS1 TBXAS1 CCL3L3 IL1A ACVR1 SLC7A8 IL36R TMEM100 CSF3R ORAI1 SPARC PRXL2B ASPH SERPINE2 PLXNB3 LGMN ARHGAP22 CDK20 ZC3H10 LENG9 TUBB2B HPN GAMT C11orf71 KCNK6 GAB1 AIF1 OSM SLC35F6 FMNL3 LHFPL2 CDH16 LIPH SLC16A13 RUSF1 CFAP410 CIAO3 DNAJC25 STAB1 PPP1R9A PIK3R6 INPPL1 ENGASE TMEM185B CD276 PHETA1 GP9 GORASP1 SRRD NENF MTUS1 ADPRHL1 SLC39A12 EEIG2 SLC22A17 F9 SLCO4A1 ITGA10 MSRB2 B4GAT1 MAD2L2 PPOX ETV5 NTPCR TMEM135 ZNF385C ANGPTL6 SNTA1 SMAD6 P2RX1 BIN1 B4GALT3 MMP28 HEBP1 TMEM109 LY86 PLD4 MZT2A C1QA LDHB NDST2 SUMF2 PLXNB2 ZFP36 FER INTS6L MZF1 TMEM143 ITGAM HSPB3 ABCA9 MAGED2 CAPN3 CCRL2 SH3TC1 ADORA3 ABCC3 FAM174C SIRPA COMMD9 LY96 CD300C CYB5D2 MKS1 C8orf82 NAT9 ITGA9 TGFBRAP1 MCFD2 SOCS3 BCO2 DOLPP1 TMC7 ZDHHC14 BLTP3A FAM3A ZNF691 TNFRSF21 TMEM86A ANGEL1 FRMD4A TRIM47 CDK5R1 ST3GAL6 MAFB CLGN SALL1 F11R VKORC1 PTPRO SLC40A1 SLC18B1 GUCA1A LRIG3 PRPF40B TMEM273 MFSD11 GMPR FEZ2 PHACTR1 DENND2C SQOR ZSWIM5 MPV17L SALL3 GPR34 WHRN SNX24 SERPINF1 HEMK1 LONRF3 HYKK LAIR1 KIFC2 GNA15 FAM110A CMTM4 HSD17B1 GCNT1 RHBDD3 ADGRE1 TLR4 FRMD4B FBLIM1 ANKS6 HK2 BSN LPCAT2 ZFPL1 MYO7A SLC37A2 CGRRF1 SLC7A7 ARHGAP39 RBBP9 RNF135 CZIB OSCP1 TMEM150A GPSM1 ARHGEF4 MATK SIPA1L2 NOXO1 MVB12B ZNF703 SPSB2 HPGDS GPR155 LRSAM1 CAMK1 MAN1C1 DHRS7B RPS6KA1 CNNM2 RTN1 SEMA4G ZNF385B DNAJB13 PPARD SMIM1 TCEAL1 HOXA13 CCR5 CTNS ZFYVE19 GPATCH3 SLC24A3 ITGB5 SYT9 RPTOR FANCE RAB39A EGR1 DELE1 KLF4 IBA57 ABCD2 RNF208 CTBP2 SPSB1 ARAP3 RDH5 CRYBA4 CYSLTR1 CD81 NAPRT GSG1 COMTD1 CHST1 SLC12A2 HAVCR2 MAG GRN P2RX7 CKB DOCK4 HPS4 LARGE1 ENG STK36 TSC22D3 CTSA CRACR2B GPR137 ELAVL4 TAL1 GPR160 ZNF467 GARNL3 NEURL2 TMEM119 MTUS2 C1QC NAGLU SLCO2B1 RGS7BP

Column: mmc7.xlsx-Common_human_mouse_signature-Unnamed_2
Genes (384): COMTD1 CTTNBP2NL OSCP1 CD151 P2RY6 FAM3A ZCCHC14 MIER2 GRN RUSF1 LAIR1 GOLM1 ACP2 USP2 VASH1 ANGEL1 SMOX GARNL3 TNF POMGNT1 VPS18 NEURL2 GUSB KCNK13 KCNK6 CDS1 EGR1 TGFBR1 C1QC CTBP2 SGSM3 P2RY13 FCGR2A ATF3 B4GALT3 CZIB GPR160 PLOD1 ZNF703 TSPAN4 F11R TREM2 CAMK1 FEZ2 PLOD3 FADS1 CYFIP1 ST6GALNAC4 LTBR BBS7 RTN1 SLC22A17 PTAFR ST3GAL5 TMEM185B PPP1R3D TAGAP TMEM150A CD68 CYB5D2 TRAPPC14 H1-2 CFAP410 CYSLTR1 RNF208 MSRB2 SEC14L1 LHFPL2 MAFB TUBB2B SPECC1 INKA1 PPP1R15A PWWP2B SPIRE1 MVB12B BMPR1A COMMD9 SLC18B1 IL1A CABLES1 RAB3IL1 INTS6L CTSF ETV5 SLCO4A1 CRYBB1 TGFBRAP1 SORT1 BLTP3A CDK20 HPS4 VKORC1 PLCD1 CDH16 RHBDD3 OLFML3 TEF SRRD MAG HAVCR2 SLC11A1 ENG ZC3H10 MZT2A ARRDC2 SQOR MAGED2 TNFRSF21 CD83 NENF KLF4 TMC7 CHST7 C8orf82 GAMT SNTA1 BBC3 PECR COPRS NUDT18 P4HA1 MGAT4A GPR34 PLXNB2 TCN2 PROS1 GSG1 MCFD2 FSCN1 LDHB SCAMP1 DPP7 GPR84 CEBPB PLA2G15 ACCS PMP22 SPSB2 ORAI1 TMEM17 SIRPA GNA15 GAS6 B4GALT4 PTGS1 NECTIN2 RNF135 MS4A6A CRYL1 MYADML2 CSF1R RUBCNL SLC15A3 ULK2 ERP29 SLC25A42 FAM110A ARAP3 VSIR ABHD12 FANCE SMIM1 FCGR1A LRRC46 ENGASE RNLS XKR8 RPS6KA1 CCRL2 SOCS3 COMT PTPRO CHST14 FRMD4A ITGA10 PDGFB DNAJB2 P2RX7 ITGA6 FBLIM1 DUSP6 TFE3 MAF NCKAP5L ADRB2 ITGA9 PLD1 CD276 MYO7A TCEAL1 CTSA GPATCH3 CD14 ARSB FMNL3 CDK5R1 SH3TC1 CD34 RHOB PLD4 SPINT1 MTCL2 ZFYVE19 CCL4 RUSC2 ABCB4 LPCAT3 PAQR7 TK2 RETSAT NAPRT ZFP30 CAPN3 ZNF394 LARGE1 B4GAT1 STK36 ZFPL1 GGCX TLR4 GUCA1A RAB11FIP5 DNASE2 NR2F6 TAL1 RPTOR ITGAM ZFP69 NDST2 P2RY12 ZFP36 FAM174C CX3CR1 SLC1A3 BLNK SLC37A2 GET1 BOLA1 JUN ADAP2 HPGDS CSF3R ZFP90 GP9 MED22 FGD2 DNAJC25 BIN1 SLC7A7 SNX24 MFSD11 ST3GAL6 SLCO2B1 GORASP1 HIC2 LRSAM1 INPPL1 TP53I13 KIFC2 GPSM1 P2RX1 CD81 TMEM86A TMEM141 MZF1 TBXAS1 NTPCR RGS10 LPCAT2 FAM135A HEBP1 MRPL17 G6PC3 NOXO1 SLC41A3 DOCK4 ARHGAP27 RILPL1 TREML1 SLC36A1 ARHGAP39 LY96 OLFML2B ITPKC CTNNAL1 GPR137 IL10RA ZNF787 DELE1 MAD2L2 TMED1 C1QB CTSD LRP1 CCL2 POMT2 EEIG2 NUAK1 RIN2 PHACTR1 TIMP2 ADORA3 ABCB6 CCL3L3 OSM PPOX CTNS MATK CLCN7 RAB34 PALD1 SIPA1L2 DOLPP1 TMEM119 NAGLU SLC16A6 PER1 ABI3 TRIM8 MTUS1 ACVR1 GMPR PIK3R6 CTSS CIAO3 NAT9 RENBP MAN1C1 HK2 CKB LTC4S SERPINF1 PCSK4 EXTL3 RPUSD3 CGRRF1 LYSMD4 DAGLB LY86 ASPNAT LRP5 STAB1 LGMN SLC40A1 SUMF2 LAMTOR1 CCR5 PHETA1 SNRNP35 ZNF691 ARHGAP22 AIF1 TSC22D3 PRUNE2 ZNF385A SLC35F6 TICAM1 SLC7A8 MKS1 TMEM143 MERTK CCDC93 SLC2A8 ZFHX3 ABCA9 TMEM109 ZNF354A SGK1 SLC33A2 DHRS7B SMAD6 ZNF467 C1QA JUNB FER ZDHHC14 EPN2 CTF1 SALL1 MFNG TLN2 ITGB5 PPARD

Column: mmc7.xlsx-Sensome_genes-Sensome_gene_expression_in_prenatal_human_microglia_from_microarray_data
Genes (90): ITGB5 ENTPD1 TGFBR2 LTF C3AR1 ITGAM FCRL1 CLEC4C C5AR2 CD74 C1orf162 FCGR1A TREM2 SLAMF9 LILRA5 CMTM7 CD101 CD180 CD22 P2RY13 CD84 IFNGR1 IL6R FCGR2A SLC2A5 TLR4 TMEM37 CMKLR1 ADGRE1 PTAFR IL21R TLR6 GPR160 C5AR1 ADORA3 CD86 TYROBP LY86 TGFBR1 GPR34 CD68 CLEC5A ECSCR TLR7 ITGB2 CLEC4A CD79B HAVCR2 TLR1 ICAM4 VSIR CLEC7A CCR5 CD14 CXCL16 PILRA SLC7A7 SIGLEC8 MYMK CD53 TMEM119 SELPLG UPK1B P2RY12 ICAM1 GPR183 CD37 CMTM6 LAG3 FCGR2B STING1 FCER1G FCGR3A CSF3R TNFRSF1B LGALS9B GPR84 CCRL2 CX3CR1 CD48 IL10RA CYSLTR1 CSF1R SLC16A3 TNFRSF13B TLR2 SLCO2B1 P2RY6 PTPRC LAIR1
